Source: Rummagene, which extracts columns of genes from supplementary tables. Genes are given as human symbols even where the study used another organism, and not in the table's order.

Genes (5): GRK2, KCNH2, KCNJ2, KCNQ1, NPPA
Column: TJP-598-2875.nxml--Gene_name
Caption: and adrenergic signalling components were measured by real‐time qRT‐PCR using gene specific primers (Table **2**)  PCR PrimersKCNJ2KCNH2KCNQ1NPPAβ1ARβ2ARGRK2

Paper: PMC7496440
